Paper: PMC10842004
Gene lists read by software from the paper's tables and supplementary files (Rummagene). Names were converted to human gene symbols, whatever the organism studied; row order is not kept.

Column: NIHMS1944724-supplement-MMC1.xlsx-p_0_05-Gene
Genes (1905): NAGA, RPS27A, CHRNA5, PP2D1, CAPN1, DCLK2, ZSCAN16, IL27, IFT81, CAPN2, POC1B, GNA12, WDR3, C6orf89, ZNF160, PARK7, LPAR3, SLC16A7, CFDP1, HCAR1, CSF2RA, SPAG9, BIN1, CACNG3, CENPM, METTL15, DDRGK1, H2BC26, GZMK, IAPP, TTLL6, TAF7L, ANKRD1, CRYM, TOB1, POLR3C, SIK2, ACTL6B, RPL26L1, CCNB2, ECI2, IFNK, SLAIN2, POLK, EMC8, SIRT3, GH2, TMEM43, MYL6, PDE9A, RIOK2, MS4A2, JAM3, TBCK, TEX13B, MANEA, NDUFS5, TMOD3, PSPC1, SRARP, CRHR2, PAIP2, GIPC2, HGS, EPN1, CAND1, TMSB4Y, ETFRF1, GHRH, NUAK1, GAD1, TTR, TIAL1, PRELID2, ACBD7, MLC1, GORASP1, EIF3L, GLO1, TBCD, SH3GLB2, SLC39A8, GTPBP10, NR1D1, MCRIP2, OR4D6, GLRX5, GPATCH1, PHC3, CPXCR1, MYC, CARD18, VASH2, PDXDC1, PNMA2, NAP1L3, ABL2, MCMDC2, NMD3, OCIAD2, OPA3, COX7A1, DNASE1L3, ZFP36, DLK2, MORN1, KLHL6, SASH3, KCNJ15, PAAF1, LDAF1, DOCK2, ACTN4, FKBP6, ARHGEF1, HLA-DRB1, ELL3, GPS1, HADH, PDE6D, FBXO32, DCUN1D2, ACOT4, MRPS23, HAS3, ROCK2, LIG3, IDH3A, WDSUB1, NANS, DNAJB11, DPP7, ATF5, MTMR12, CAMK2N1, RLIM, REC8, DYRK3, CPEB1, DDX11, RHBDD1, KCNE2, GLRA2, ARL17B, CSPP1, ORC3, PABIR3, PFKFB1, ORMDL3, PSMB5, CXCL16, RMC1, RTBDN, TMEM138, ZBED2, BNIPL, WDR45B, DENND11, ENKUR, GPAT4, CYSTM1, FAM90A1, EGFL7, TIGAR, GABRE, ARSD, PTGER2, CHCHD7, SPHK2, AURKC, PURG, LCMT1, CYP2R1, MELTF, SMYD2, OARD1, STK3, DHX8, WNK1, CYBC1, SLC46A3, ENC1, PNMA1, NVL, DR1, ZNF385B, RNF175, IL16, COPB1, DNAJC30, CXCL9, BEND6, NUDT1, RAPGEF4, PDCD5, PSENEN, CMKLR2, TSSK2, METTL16, DUSP6, PRKCD, C20orf141, TPM2, NMRK2, PLPP2, F11R, MRPL54, SEC13, LMF2, ITGA6, CDKL1, TNF, HIP1R, MAGEH1, ANKZF1, ALDH2, AP2A2, CAMK2B, ADA2, PEX3, NINJ2, SMC1A, CSNK1G3, HAMP, ZNF74, ANLN, DALRD3, MSMB, SAAL1, STARD5, NXF2, CCDC43, HNF4A, RRN3, CEBPZ, DHDDS, FGD6, ATP6V0A1, CLDN5, FILIP1, SH3GL2, TAPBP, CALU, KCNJ10, AQP9, KCNS3, UEVLD, MRPL43, EAF1, ANKMY2, CD74, TWF1, FAM47B, FNDC11, CDK15, GYPE, HTR1E, MCM5, TRIM10, PTGIR, BCL6B, MAPK7, SRP19, TPRA1, SERPINA3, PCK2, B4GALT3, SERPINB8, NPY, RBFA, MKS1, TRMT2A, SART3, WDR6, BAG2, UCHL5, RAB8B, TRMT1L, TRIML1, WFDC11, NAE1, FSAF1, CGB1, RNF125, RHOQ, RIPK2, USP2, ACOT8, ARRDC1, FBXO9, SCNN1A, DHX32, C20orf96, APOBEC3C, TDP2, SLAMF1, AQP1, PFKL, LMBRD1, TRIM23, UBQLN4, CSNK1G1, SSTR2, CABP7, FBXO36, ANXA8L1, MAX, OSBPL1A, FANCG, STK4, MOB4, ERRFI1, ZNF239, ACTR3, PHB2, SPAG11A, MAST2, ADSS1, NOB1, TMEM175, PAX6, VEGFD, TF, VAMP4, PTP4A3, EEF2KMT, CBX1, CABP4, GPR15, RAET1E, NGLY1, NEUROD1, ANKRD39, SRSF8, SDHB, SLC1A7, TSKS, NME1, ACSL4, TSPAN32, SKA2, RAMP1, PHF20L1, ING5, PLB1, PARP6, CERS2, CWC15, MAP2K4, CORT, SYNDIG1, UBE2I, EFNA1, PADI4, CYB5R1, POU2F1, RNF10, RAP2C, MIPOL1, NRN1, NTRK1, ADRB2, MAP3K20, UCK1, PTPN1, PPP1CC, TRIM62, FERMT3, CLK4, FLOT2, DIMT1, PSG6, MRPS17, GSK3B, RGS6, ADRM1, MTMR14, TSPAN3, CYTH3, CHCHD2, P2RY2, POLR1H, CRYZL1, KLC2, SLC7A10, ZNF462, ZCCHC4, PCDHGA11, TUBA1B, OR9G1, RPL3L, GPR21, NDUFAF7, MAP3K4, TMEM17, TGM2, S100A7, PRKAA2, DYRK2, OLFM4, COX6A1, CDCA7, ERLIN1, MS4A4A, PLA2G4C, ASCC1, NOP16, ERG, LIMA1, EGR2, FAM151A, WIPI2, RPS6KA3, CLDN14, EIF4EBP3, ADH7, EED, PKN1, CRYGS, SAMSN1, LRRC3B, ELMO3, AKAP5, BCL7B, PTRH1, APMAP, CELF4, ADCK5, FAM3A, HEATR9, TRIT1, HYOU1, SCIN, FAM217B, RAD51C, PRPSAP1, PSTPIP2, ITIH1, DYNC2LI1, HFE, SENP2, GPX4, TWSG1, AGGF1, NCK2, EID3, CD79B, SPRR2G, PHACTR4, ACTA2, MRPS21, SNAP91, DNAJB9, STRAP, APOBEC3G, NMUR2, GP9, RAB26, SNRNP35, ARL4A, FOLR2, ANKS4B, PIGC, AMMECR1, INPP5F, LCE3D, SAFB2, BMPR1A, CHEK1, PFDN2, POFUT3, NEK7, CCL3L3, ADM, CRADD, TCF21, PDILT, PPP1R7, CASP3, CCDC91, PSG1, CENPQ, COG3, ISL1, DUT, NPM1, PCSK2, DDX55, CBX5, CREM, RBIS, UGT2A3, KLHL36, STARD7, DACT3, TBC1D22B, OR10G9, METAP1, PTCHD4, CCNB3, RBM11, AASDHPPT, PARP16, ABAT, TMEM109, SLC3A1, GTSF1L, PPP1R10, COXFA4, TM6SF1, SULT1C4, CDK6, PLG, IFT54, MBTPS1, A2M, ATP6V1G2, HSD17B10, HK3, MAOB, TIA1, EXO5, CFAP47, P3H2, CASP1, CERK, KPNA5, APOL2, SLC4A1AP, ALKBH3, PNMT, SERINC2, IDH2, CNOT7, IL15, MRPL12, ZNF695, HDHD3, MRPS33, ACOT9, CLK1, C5orf15, IRGC, RBBP8, SELENOH, FPR1, DDX17, PCBP2, PABPC5, DMTN, TIMM44, TRIM69, WNT3, TEX29, RPL23A, FAABTP, ATG7, BAP1, RBM4B, CAMK2A, PARS2, AP1S3, PDZK1, BHMT, PMM1, FCRL4, HLA-DRA, HSPA13, OXNAD1, DCUN1D3, ABR, TBX5, RPSA, CCDC33, MAP2K2, RBCK1, TPK1, PDGFRA, IZUMO1, STAT1, KYAT1, VCY, ANKHD1, NECAB2, BSND, TPD52L2, MARK3, HUS1, KBTBD7, FLT3, CSNK1D, WNT8A, CDK13, ING4, TTC27, MXD3, BGLAP, PHEX, CYREN, EIF6, GCLC, TRIM43, TMEM174, DNAI1, INTS5, RPS6KA1, KMT5B, PGM3, PRUNE2, WBP2NL, RBM41, PPIA, ADARB2, FTL, MON1A, ALS2CL, SRPK2, KLC1, GDE1, JAKMIP2, SF1, STK25, LRFN1, GFOD1, UBE2B, TMEM204, RPL31, EBF1, SARNP, KLF12, TSPAN5, BCL2L11, ATP6V0A2, SHOC2, FMO5, C8orf33, NDUFA10, PEX11B, TUBA3D, CRIP2, TTPA, NMT2, IFI44L, ECH1, PSMB7, FBXW4, KEL, TCEAL8, PCCA, SYTL4, TMBIM1, RAB7B, PANK1, PHF23, ZSCAN9, C8orf48, YIPF1, RAB40C, GAR1, UTP18, NEFM, MESD, NDFIP1, CUL1, MRPL21, SPACA9, VDAC1, RD3, PPP1R2, AKTIP, POLE3, TBCB, PPIL1, GSTM3, IL18BP, C11orf52, PRAP1, SAMD10, RAD23A, CLUL1, CDK20, SDR39U1, TRH, MRGPRF, BLK, MAPKAPK5, SPEM1, KRTAP13-3, FAM3B, EDF1, ZNF655, DAPK2, PUS7L, POLG2, CSAG3, IRF1, MAPK9, GAN, YPEL3, ACTL7B, ZNF365, TK1, PTPRA, KIAA1143, HSPE1, VAMP3, EMC3, KCNN3, PNMA8A, ALDH1A1, E2F8, MAGEB2, CEACAM21, MAP2, ITM2C, NPPB, SPNS1, FGFR2, DIPK1A, OR2W3, CDK10, DDX10, RPAIN, SAXO4, PLK1, MRAP2, ENPP7, CSNK1A1, ZNF408, PCLO, WDR4, UTP3, CCNJ, PHYHD1, GAS7, CCT6B, KIF2C, ASRGL1, WFDC6, ATG3, AKR1C2, HNRNPK, BAG5, ERBB2, SLFNL1, IFNA13, SNRPC, RECQL, BMERB1, HTATIP2, METTL21A, MAP3K14, PLEKHB2, SDR16C5, DNAH14, TRIM74, YAF2, PRKAG2, NLN, SH3GLB1, PABPC3, MMAB, SRSF5, NUDT6, PIMREG, VWF, COPB2, PVRIG, KIFC1, EMC2, KLRC1, FSCN3, DOK6, HDAC9, TFAP2B, FKBPL, IL4, ASB9, USP48, RBPMS, C19orf73, KCNG4, MAPK13, GBA1, PDGFC, UBE2O, RNF208, BEX3, CARNMT1, NCS1, SOX5, CAMLG, PTK2B, BMX, TXNRD1, CDK14, HSPB7, PRR13, TSSK3, CD68, ZG16, PDHA2, PRKAR1A, GK3, COX6B2, ZFYVE21, HMGA1, MAPKAPK3, CARF, COMT, MAP4, MAPK1, ZNF428, EXT1, PRRX1, FSTL4, PPP2R5D, H2BC9, DRC3, PRMT2IP, CDK18, CLEC9A, TMEM51, ATG9A, NARF, CDK5R1, FBXO8, SERPINB1, CLEC2D, PIGL, UBL5, C1QTNF6, SAMD8, CYP2B6, SPTLC1, DRC9, TNFRSF11B, TEPSIN, GNPAT, TYRO3, CLEC3B, PKN3, SSX3, TERF1, GMCL2, BRAF, BLOC1S1, POLD3, STK17B, PODNL1, RAD1, ARHGAP24, POGLUT1, RRAGB, PPM1A, MAGEA4, SF3B4, BBS2, ST3GAL3, SPC24, HNRNPA1, PKNOX2, GJB2, CHLSN, RUFY4, DUX3, AURKA, IFT22, CHRAC1, IL1R1, RLBP1, TSC22D1, DYDC1, SPSB1, TCF19, STK16, GSTM4, RBM39, BRD9, MLST8, GLRB, SYVN1, JHY, TMED6, HLA-DRB3, MITF, RBP1, MEIS3, SPATS2, TYROBP, CD9, COPS7B, ZNF266, KRCC1, CBFA2T2, CFAP58, PTTG2, GSTA2, JAG1, RIBC1, POLR1A, ABL1, METAP2, PLD3, APLF, FGFBP2, FHL2, SMIM8, LARP7, NFU1, MTERF4, APOH, RAB15, RPP40, TAB1, IL7, PPP1R14A, KIAA0408, MAPK14, HSPH1, RBPJ, TRIP6, NTAN1, FBXO24, UPK1A, UBE2N, SKAP2, MRPL19, PAK1IP1, MSTN, ITGB1BP1, VMP1, AGER, FIBP, NECAB1, PACRG, ASMTL, TIPIN, CCDC134, TIRAP, CDK3, MYL10, SLC25A21, RABL6, ABCA8, RNF34, SLC16A1, M6PR, CSNK2A1, DCPS, NHLRC2, COL3A1, CPA1, MPIG6B, DCLK1, RGS10, SERPINA12, CCDC88C, BDNF, KHDRBS3, GLB1L, TRIR, USP45, HMBS, CSNK1E, KLF1, PBK, CCIN, KCTD10, GAD2, SELENOK, TGIF2LX, CCR6, RTL8A, AKT1S1, IL20, MED19, WARS1, CFAP46, ATP6V1B2, IFNW1, CCDC25, PLK2, MC2R, MSL2, PDE8A, GTF2E2, AKR1C1, HNRNPUL1, MEST, DCAF7, LEP, TMEM53, RSPH3, ALAD, AGL, DCAF4L2, STMN2, SNX33, TADA2A, PRR15, TBPL1, PAQR4, GASK1B, MRPL51, OR2F2, CAPZB, HEMK2, FGFR3, TFF3, MASP2, KIAA1586, KCNIP1, SULF2, SOSTDC1, UBR7, ASIC1, TP53TG3, ECHS1, MED31, RAD51, RAB4A, PAEP, SECISBP2, TASL, MINDY2, TOB2, BTF3, IL17A, LMCD1, GAP43, POTEB, KLHDC4, VPS8, STK31, ALPL, AQP5, ATP6V1E2, ITCH, HAUS7, CLDN17, CLIP4, RHOT2, CERS4, APOC4, NDUFS2, CD8B, NEDD8, RXRA, TXNDC17, TIGD1, SYNCRIP, TAB2, CGRRF1, PCOLCE, TUBE1, JOSD2, ASB2, NR1H3, DBNDD1, DARS1, UBE2M, LSMEM2, PRKAG3, PCNA, SRSF2, CLDN15, IL10RB, IL11RA, CCDC106, MRM2, SLC17A4, RASA3, ALG13, WDR55, SUCLG1, PPP1R1C, CLDN3, MRPL35, PRMT6, CDK2, STX10, INTS4, RPS27L, HOXC4, NUS1, BABAM2, NCBP2, GBP2, ZNF165, RECQL5, PIK3CG, ARPC5, PRKCQ, RAP2B, ERCC8, AZI2, PPP2R2C, PHKG1, MOG, YPEL1, APIP, UBD, SP100, GABPA, VAPB, COL14A1, FAM131C, NUDT13, CA7, TMEM98, STRADB, MBD3, MST1R, MRPL10, PDGFB, PCDHGA2, TPPP3, PIP4K2C, UBE2W, SFR1, FOXN3, TCF25, OGA, PTK2, ARCN1, GABPB2, SURF2, TIMM17B, PRMT8, RPS6KB2, SPMIP9, RPS20, GLRX, LRRK2, IDH3B, ANXA9, SMG5, ERBB4, LOXHD1, VAMP1, TMEM139, DRG1, DNAJC8, AQP8, MDK, PTCHD1, SERPINA7, ZNF346, C14orf132, AKT1, SREK1, RITA1, C1orf159, CACNB1, RAB3IP, GYS1, DHRS12, VCX3A, ROR2, METTL25, DUSP3, CDK5, WDR47, CHTOP, LILRA3, SF3B3, KYNU, PRNP, GORAB, SLC22A13, PRKAR2A, NOSTRIN, TSPAN18, ODF2L, CUEDC1, UROD, RAB11FIP2, SYNGR4, STX19, TSLIG3B, COMMD4, ABCF2, TPI1, IL36G, MARCKSL1, SYT4, ODF2, RPS14, CAPRIN1, KCMF1, PGS1, GTPBP1, TEKT1, MXD1, DGUOK, ADPRS, ASAH1, CTNNA3, CPSF2, RHBDD3, TMEM25, UGP2, DLGAP5, C10orf88, CANX, SIMC1, CPVL, ZNF18, RNF183, EGLN3, MAPKAP1, IFTAP, PSMC1, GFRA1, TM2D1, JADE3, MPI, SELPLG, CYP4A11, SUMF2, PPBP, TSFM, TARP, SLC7A6OS, TEX2, SUSD3, STN1, MECR, CALCOCO1, VDAC3, NUP35, PNCK, ZNF136, SIX2, CD99L2, ZNF641, NDUFB6, ODR4, TMPRSS3, ACAN, IFIT5, EIF2AK2, FAM167B, ZNF280B, MTFP1, MAGEA10, E2F6, DECR1, EPHA2, CNDP1, PDE4D, ARMC2, SECTM1, MUCL1, TAS2R38, RPL34, HMGCR, DPH6, NPY1R, DDAH2, CAMKMT, UBTD2, SYF2, ABHD10, VPS41, GDF5, TMEM169, USP15, DAZ4, CNIH2, TNNI3K, HDDC2, SLC7A8, RRM1, SPCS2, GOSR1, APEX1, B3GLCT, ARMC6, SSU72, CARS1, ACSBG1, CNTD1, CRYZ, HDAC7, SYT9, THUMPD1, HMOX1, WDR77, GLUL, CEP120, THAP3, STIP1, PPP2R2B, EPB41L4A, L3HYPDH, BARHL1, ANGPTL2, KCNA1, CD36, VDR, FKBP11, KPTN, MTRFR, OLFM1, TTLL7, ACTG2, WFDC2, LTF, VPS50, KCNIP2, SLC27A6, SLC5A2, OLFM3, SLC5A12, MPP1, BTN2A2, BET1L, METTL1, BBS12, ODAM, ROPN1L, RNASEL, MMUT, DTD1, CALB1, CENPT, IFNA21, CYP8B1, KPNA1, HBEGF, LINGO2, SLC22A12, GLIPR2, SLC41A3, NKD2, TPM4, VNN1, ZXDC, YME1L1, CA14, MINDY3, MAP2K1, ABCA6, MAL2, CHCHD4, NPPA, MAP3K3, TNFSF13, PTPN7, ATP1A3, FAM78A, SNAPC5, HAVCR2, RANBP6, TEX101, FAM32A, UBE2S, FBXL20, PPARG, ARID3B, PLA1A, SCLT1, DAPP1, REEP5, TMEM254, EIF2S2, VPS13B, KLK7, GAK, PSMA8, GRIA4, ALOX15, AGO1, KLHL22, RBM14, LGALS3BP, HACL2, GNG7, PHF8, EVA1A, OR11L1, CAPZA2, ZFAND1, GCDH, OPTN, PDPN, TXNL4A, PPP1R16A, RSBN1L, HBG2, INKA1, DGCR6, SETDB1, WASL, IDI1, MAGEB4, MAP3K19, ZMYND12, LDB1, CAPSL, CDK12, CD80, POMC, GNPTG, SNRNP40, RPL39L, IGK, PARP15, CCDC8, HAUS1, FRK, SULT4A1, KLF6, BRINP2, PRMT7, POLE, CHMP6, BFAR, CALML3, CRK, PPARA, PAFAH1B1, CYP2E1, IFNA4, CA12, RUNDC3B, IREB2, GSTZ1, ADIRF, ARHGDIG, NECAP1, IGF2, QTRT1, NSD2, SCNM1, KCTD17, RUSC1, CAPN3, ATCAY, AGPAT3, HMG20B, ERG28, TBC1D20, ERBIN, SCGB2A2, AKT2, RNF113B, TYW2, PLPP3, SPTSSA, ATP5PB, PAK4, PI3, SMYD3, NUP43, CMTM1, DBI, ATP6AP2, SYNE4, ELAVL3, CFAP300, ATP6V1D, TMC4, BUB3, WTAP, EPS8L2, SMOX, IL1R2, CLEC4E, TRMT1, MBOAT1, SELENOP, TRPT1, RNASEH2A, LGALS1, TNFSF12, DSTYK, KDR, LMOD1, RAD18, AKAP13, CSN1S1, DNAJB7, FAF2, UBE2G2, CDCA4, SAP30L, DNAJC27, BCAS3, DUSP16, MAK, CARD14, KRT16, MGST2, RNPC3, PHF19, SYNJ2, UXS1, MOGAT3, TNNI3, NMT1, STK39, PYCARD, IKBKB, RBP5, RAD51AP1, OMP, GALNT12, CALHM3, ASXL1, HMGB2, MTHFR, ANKRD22, PLEKHG5, CDK7, EXTL2, NPR1, SET, HSD3B2, INTS7, PRKD1, STOML3, DNAJC7, WNT4, ABHD12B, NMUR1, TRIB3, SH3D19, PSMA7, TSPAN9, FGFR4, BACE1, SLC36A4, SLC35B4, ACTR3B, MNDA, ASF1A, TRAPPC2, ZFC3H1, DEFB119, SLC7A1, DHRS7B, HDGFL3, GAL3ST4, TFE3, SERPINB9, CCL26, WARS2, KRIT1, DAP3, DEXI, BRD3, DPH7, NCF1, OXSM, UTP14A, DDB1, EFEMP2, TACR1, AVPI1, ARRDC3, SYT17, BUD31, GIMAP6, RMI1, IKZF3, COL9A1, SANBR, SLC16A4, MAP1LC3A, RDH10, STK40, COIL, LRR1, VRK3, GALNT7, DVL2, SCN1B, GALNT13, KPNA6, ETFA, NR2E3, SGCD, PTPN2, NSL1, MARK1, AP3M2, RTKN2, TM4SF18, GLYR1, POLR2F, PSMB8, FLT4, SMNDC1, TLCD1, RPL26, ARHGAP29, LY6G6C, SERPINB2, GPR45, PELI3, TLE4, BLCAP, DOK5, WEE1, DYNLT1, HDAC1, MTCH1, ALK, MRPL1, KIFC3, CPT1A, GPN2, MCM10, PLSCR1, PRKD3, ASS1, SSX5, SLC71A2, HRH1, FAM13B, ACP1, MZT2B, GRHL1, HNRNPC, HVCN1, PDE4DIP, FBXO3, NEUROD6, MORN2, UBL4A, AIMP1, FCF1, DCLRE1C, TMEM270, DNM2, GTF3C2, SUSD1, SCRN2, TEX30, APOBEC3F, CYTL1, HMGN2, DDX49, STARD4, H2BC5, MVB12B, SPRYD7, MYOZ2, SLN, PPP3R2, CIB3, KCTD13, SPDYA, PSG4, NAPG, CSF1R, SYTL2, PPP1CA, PTGER3, C11orf58, TCAF1, TSPO, GMDS, FAS, DYNLRB1, EPM2AIP1, SHMT1, ARL6IP6, CCDC42, SELENOS, TMPRSS11D, MIF4GD, OXA1L, SCARA5, GSTT2, PMAIP1, TMEM237, PRICKLE2, DNAJC12, MALSU1, ZNF44, ZNF808, S100B, ANXA2R, COMMD10, MAP4K5, GOSR2, TNIP2, SNX13, AICDA, KIF6, OR8D2, HSDL2, CRHR1, RBMS1, SCFD1, PTGDR, KCNA2, TRA, CLDN10, FYCO1, MS4A6E, GLRX2, PSMC4, FBXO22, TCP10L, LANCL2, NXNL2, RSL24D1, CYP4Z1, RRAGD, NDE1, POLB, PRKCZ, POLR3D, GJB4, LMNA, FCAR, GJA10, ARHGEF5, LDB2, NUP50, PWWP2B, COASY, FGD5, ACAD9, CLPP, TRIP10, MRPS18B, USP39, WWC3, CLYBL, VSTM4, CALN1, COMMD1, FES, RNFT2, BTRC, MTHFD2, PKN2, KLHL13, COL23A1, NECTIN3, RBFOX2, SENP6, CAMK1D, STXBP4, FBXL13, HAUS3, SKA3, HIRIP3, POLA2, HPS3, TRAF6, RASSF3, DHX40, SLC2A5, PMEL, QKI, RAI14, CMTM2, NFE2, TRIM8, ATP6V1G1, MYDGF, GDPD5, IFI30, CLEC2B, ZFYVE28, GALC, SRR, PXN, TMA7, ENSA, ELAVL1, USP47, GABRA4, KCNJ2, MPG, CD3D, RCN2, FN1, PSPH, ERC1, FGF7, WDR24, SPN, AP4S1, SZT2, BTD, PPP6R2, SERPINA4, SUN5, CHML, DDX6, TTPAL, IRF4, PDPK1, ZFYVE19, RIGI, ZRSR2, ARPC1B, SPRR1B, IKBKE, WDR5B, SRRT, IL21, EXO1, MAGEA2, ATF3, TRPV4, PROZ, PSME1, RPS6KB1, EFEMP1, HRAS, MAP3K13, TRIM52, TEC, PRKX, PRKRIP1, PPA2, GALK2, BCAT2, SEC24C, CPSF3, JADE2, VBP1, TRIM65, RAB2A, RPS19BP1, BPHL, NEK1, PRKACA, WDTC1, RPL15, CAMKK1, TIMP1, EDIL3, FRMD3, C16orf78, GORASP2, TM4SF1, RAB3B, ANTXR1, SPIC, STX5, VMA22, ZMAT3, TCEA2, SDC1, SLC35E2B, MFAP3L, EIF3E, SRPRB, SEMA4G, CSTPP1, ACTL7A, CCT8, ARV1, PRPSAP2, MAP3K8, EIF3G, MAMDC2, TAOK3, SLC35D4, MAPK8, RUSF1, TARDBP, RBM34, ZAP70, TOM1, FOXS1, USP36, EBAG9, COX18, UPP1, IRAK2, RPL6, DYRK1A, GABRA3, FKBP3, PSMA4, MST1, FANCI, GNAQ, NTRK3, ADAM33, GGCT, ECSIT, UCK2, RPUSD4, NIPSNAP1, ALG2, BBS9, UBE2A, YPEL2, ARL4C, SERPINB7, DLGAP2, WDFY2, KRT15
